Paper: PMC11977745
Gene lists read by software from the paper's tables and supplementary files (Rummagene). Names were converted to human gene symbols, whatever the organism studied; row order is not kept.

Column: medi-104-e42079-s001.xlsx-univariate_cox_filted_result-Table_S1_Univariate_Cox_analysis_of_the_genes
Genes (73): SPPL3 CAPRIN1 MGAT2 NDUFB10 NDUFS7 RAC2 NDUFB7 PDSS2 GK5 GNE NANS SLA2 IKZF3 HDGF MRPS2 SLC35A1 RAB1B SMAGP KRT23 LAG3 ZNF680 CFLAR SAMD4B CLDN18 PTPN9 AK2 PUS1 ZEB2 CSNK2A1 WDR1 SEC23B INTS5 C5AR1 LPIN2 QSER1 LYL1 SYT1 UBALD2 MEOX1 MAML2 SMS SEL1L3 RUNX1T1 VPS72 IER5L NOMO3 PRKCD HMGB2 LIMK2 WDR26 ZNF746 NFKB2 NACC2 SCN1B SYK COA3 UBE2D3 TMIE ZNF311 NDUFA1 FUT6 NAPA STAG2 PDE8A ARID2 BCOR CLCC1 BCL6 CAB39 KDELR3 HMBS FAR1 AXL
